Paper: PMC6940631
Source: Rummagene, which extracts columns of genes from supplementary tables. Genes are given as human symbols even where the study used another organism, and not in the table's order.

Column: mmc6.docx-0-Target_mRNA
Caption: upplementary Table 6_V2
Genes (7): EOMES FOXG1 GAPDH MYT1L NANOG PAX6 POU5F1

Column: mmc2.docx-0-Genes
Caption: Supplementary Table 2
Genes (45): ADAMTS19 ALCAM CENPI CHAC2 DDIAS DSCC1 GPATCH4 GPC3 GRIN2A HSPA8 HSPE1 HSPH1 ID2 KBTBD8 LIN28A LPAR1 LTBP1 MCM10 MYO3B NCAPH NME1 NXPH2 PIGW PKDCC PLCG2 POLR3K PUS7 RGS5 SEMA5A SHISA6 SHISAL2B SIX6 SLC7A2 STRIP2 STXBP6 SVEP1 TBC1D4 TEAD4 TEK TMEM109 TMEM132B TRABD2A TRIM71 TRPM8 UTP20

Column: mmc1.docx-0-Genes
Caption: Supplementary Table 1
Genes (46): ACKR3 B3GALT2 BAALC CDH7 CELF4 CNGA3 CNR1 DNER EEF1A2 ELAVL4 EPB41L3 FRRS1L GRIA2 GRIK2 IGFBPL1 IL32 INHBA KCNH8 KCNJ9 LRRTM2 LSAMP MAB21L2 MAPT MASP1 MMP14 MYT1 NCAM1 NMNAT2 NRP2 NSG2 P2RX3 P4HA2 PCDH15 POU2F2 PPP1R17 RAB6B SCG2 SCG5 SCN3A SCN3B SGIP1 SLC17A6 STMN4 SUSD4 TMEM196 XKR7
